Gene lists read by software from the paper's tables and supplementary files (Rummagene). Names were converted to human gene symbols, whatever the organism studied; row order is not kept.

Genes (24): ADNP, ASPM, AUTS2, CDK5RAP2, CLIP1, CPAP, DCX, DYNC1H1, JAKMIP1, KATNAL1, KIF1A, KIF20B, KIF2A, KIF4A, KIF5C, MARK1, MCPH1, MID2, PRUNE1, STIL, TUBA1A, TUBA8, TUBB2B, TUBB3
Column: fncel-12-00165.nxml--Gene
Caption: the various MT-associated genetic mutations that lead to these disorders during brain development (Table **1**)  Microtubule (MT)-associated genes linked to neurodevelopmental diseasesKIF1AKIF4ACLIP1KATNAL1MID2AUTS2ADNPJAKMIP1MARK1ASPMMCPH1STILCDK5RAP2CENPJPRUNE1KIF20BTUBA8TUBB2BTUBB3KIF5CKIF2ADYNC1H1LIS1 (PAFAH1B1)DCXTUBA1A

Paper: PMC6010848
